Paper: PMC9465617
Source: Rummagene, which extracts columns of genes from supplementary tables. Genes are given as human symbols even where the study used another organism, and not in the table's order.

Column: DataSheet1.docx-1-Unnamed_0; DataSheet1.docx-1-Unnamed_1
Caption: Click here for additional data file
Genes (75): UGT8, TGFBR3, UGT1A6, KCNK12, UGT2B7, ABCB1, HMGCLL1, HSD17B4, EGF, HSD3B7, SPNS2, SULT1E1, AR, TGFBR1, ACKR2, ESR2, HMGCL, SNX10, ABCC3, TGFB1, GDPD5, AMACR, CH25H, ZFP3, ACOX1, HSD17B8, AKR1C3, SULT2A1, HSD17B10, ABCC4, MKI67, VEGFC, UGT1A10, ABCD3, SLCO4A1, HSD17B13, ERBB2, HSD17B7, DPY19L4, HSD17B12, SLC35E3, BCL2, ABCD4, IGF1, TP53, C1GALT1, NR1I3, CYP19A1, STS, HSD17B11, HSD17B6, ABCG2, CYP27A1, HMGCR, TFAP2A, EGFR, PTGFRN, ABCE1, HSD17B3, HSD17B1, PTGS2, VEGFA, PDZK1, HMGCS1, HPGD, FRMD3, ESR1, SULT1A1, HSD3B1, TGFBR2, HSD17B14, ESRRG, BTC, PTGS1, VEGFB
